Source: Rummagene, which extracts columns of genes from supplementary tables. Genes are given as human symbols even where the study used another organism, and not in the table's order.

Genes (378): PSMB3, DPYSL5, RAB11FIP3, ADAMTS2, PDX1, TXNDC17, PAPLN, TMEM121, HPD, TPCN2, CDK3, TPPP2, TJAP1, TSLIG3C, PPIA, RER1, INTS14, FGF23, SFTA2, TMEM145, JAK3, SECTM1, MID1IP1, RBM48, EDEM1, WBP2, TAAR5, WRAP53, PDC, SRP9, VANGL1, GMPR, SLC13A2, MACROH2A2, TMEM161A, ATF5, FAM3C, S100P, LLGL2, PDGFRA, ZNF536, HSPB9, EIF3M, RASL10A, UBE2K, RHBDD3, DOK5, ANKRD27, VTN, GMPPB, OTUD4, P2RX6, DPH2, SPP1, ITGAM, SEPSECS, MRRF, KBTBD2, CES5A, MAP1LC3C, CAPN6, GOLGA3, CENPF, DDIT4, PEMT, FHIP1B, ZNF232, TATDN2, COLEC10, ZKSCAN8, SDSL, TMEM74B, INAVA, SNX21, TBX10, ADAR, SLC25A18, ANK1, TINAGL1, PCCB, SLC34A1, TFAP4, RFC5, MTERF1, SCN2A, ADORA2A, IFNL1, APCS, MRS2, ANO4, ZNF709, DRC11, RDH13, BCAR1, COA1, NKX6-3, SYT12, TMPRSS11E, RITA1, ABCB6, XYLT1, PCDH18, BOP1, NPEPL1, FGF18, DUSP22, VPS72, RASA4, CSNK2A2, MRGBP, TCEAL2, VPS52, AARSD1, PTGES2, IFT140, LMLN, IGFBP5, PROKR1, CCDC33, THBS4, SUSD2, TFR2, KRT5, MARCO, CD24, CCT3, TRIM62, CMBL, RHOC, RNF146, TCTN3, LYPLAL1, NRL, PWWP3B, REM1, PTPRF, KCNK15, TIPE2, RDH12, TRIM45, GAL3ST2, FHL2, SRSF3, H2BC17, CUZD1, UXS1, NOX4, APMAP, BOC, GH1, ONECUT1, CDH17, PRLHR, HEMK1, PRRC2B, VRTN, CXCL14, BGN, ZBTB43, MTRR, SEMG1, TCF4, NOTCH1, KRT77, NSUN5, LCE3A, CDH20, PIGA, LRRTM1, RTN4RL1, PLA2G4C, MRPL17, DSTYK, GPR87, RELL2, TMEM53, ROCK2, DPM2, TMEM40, HOXD8, SLC10A3, RAB3IL1, HSD17B12, ZNF682, MCM2, KRTAP5-1, ATP5MC3, FEM1C, GABRR2, TMEM179, MDM4, FAM107A, PUS7L, MUC16, SUCLA2, NHP2, LY6G6D, SLC7A4, PRIMA1, FKBP14, PLGLB2, ATP7A, SLC6A11, CBY2, KCNJ5, ABHD8, COMMD5, EPSTI1, LMNB1, HMGB3, NOC2L, DEF6, PITPNM3, PLEKHO1, RASIP1, CETN2, LRRC18, PROZ, OPRD1, ATG14, NHLH1, QRICH2, FBN2, H1-10, KIR2DL3, ARHGAP42, NCBP2, DCBLD2, SCN2B, GGT1, PDZD9, MPP7, CBX4, PIGM, ODAD4, CYP27B1, FCAR, PAQR7, OGDHL, EIF1B, FBXO8, RGS19, FTSJ3, LY96, CDV3, OPRL1, PPIB, FDXR, UIMC1, H2AZ1, CYP2S1, TCEAL4, G6PD, SLC25A22, BMP8B, ICAM4, KCNAB1, SLC15A1, PRSS12, ECEL1, PPCS, HEATR6, BAZ1B, ZNF77, TM4SF18, SLC18A3, NFIB, C5orf22, DNAJC22, TXNL4A, LTA, TSPAN10, CHMP7, ROGDI, PKD2L1, CELF2, MEFV, SYNCRIP, CEACAM3, HMGN3, SUPT6H, BMP2, EEF1AKMT3, GRAMD1A, PAPOLA, RPL8, TMEM140, C16orf54, ACTL7B, GRB2, MOXD1, CXCR2, TRIM50, ROBO3, YIPF2, LSM7, ZNF491, TRPM8, FGR, RBM15, CSAD, CLN6, PIP4K2C, KMT2C, NPBWR2, GLI3, PYROXD2, CNFN, ORM2, SPNS1, AP1M1, CCNY, SRARP, GJD2, KRTAP26-1, RADIL, ATG9B, GSPT2, PRKAR2A, SMU1, BTN3A2, HIKESHI, SARNP, HOXB8, GPSM3, MUSTN1, KRTAP10-11, CEP290, KCND1, BMP6, MAP2K2, SERTAD4, C20orf141, CYB5R1, LGALS2, SLC47A1, TMEM178A, TRAFD1, MUCL1, CARD9, MUC2, PALM, GPR132, FZD2, CDC42SE1, NDUFA2, DAB2, MC5R, S100A14, MDH2, ICOSLG, POT1, RIN1, ILKAP, ZNF22, BTNL2, PLD6, B4GALT2, CD247, CADM3, SOD3, WDR12, SRPRA, ZNF219, IRX4, STYXL1, GPAT4, SLC12A8, BAG5, NCOA4, VAMP1, PRKDC, CD177, SLC25A39, CHD5, RPN2, NDUFS3, RNF183
Column: 41388_2018_326_MOESM2_ESM.xlsx-P_0_01_in_both_depleted-geneSymbol
Caption: SHEP-2**1**  Supplementary table S1

Genes (172): TCTN3, RHOC, RASA4, OTUD4, CHMP7, BMP2, MUSTN1, TCF4, P2RX6, MACROH2A2, THBS4, LY96, CBY2, TSPAN10, COMMD5, NOC2L, TINAGL1, MUC2, DCBLD2, APMAP, MEFV, NKX6-3, RELL2, G6PD, CDV3, DPH2, BTN3A2, TIPE2, CEACAM3, CDK3, CYP27B1, PWWP3B, CES5A, NDUFS3, NOX4, SLC25A22, TXNL4A, CARD9, TM4SF18, NPBWR2, ICOSLG, PCDH18, LRRTM1, EDEM1, NFIB, TRIM62, TBX10, SRSF3, MTERF1, ORM2, ACTL7B, SRP9, ECEL1, COA1, ZNF682, CXCR2, PPIB, ATP7A, KIR2DL3, INTS14, LYPLAL1, SUPT6H, KCND1, GMPR, MTRR, UBE2K, TSLIG3C, DSTYK, FKBP14, VAMP1, CNFN, OGDHL, PSMB3, S100A14, PYROXD2, GPSM3, MID1IP1, EIF1B, SLC25A18, FBN2, SLC47A1, HMGN3, SLC13A2, NRL, MAP1LC3C, GGT1, SYNCRIP, SUSD2, RER1, TMEM179, PIP4K2C, KRT77, MUC16, TXNDC17, ADAR, RNF146, SLC18A3, ROBO3, SEMG1, HOXD8, LSM7, KRTAP5-1, EPSTI1, UXS1, TMEM161A, GPR87, KCNJ5, ZBTB43, GAL3ST2, ICAM4, COLEC10, TPPP2, FGF23, HEATR6, PUS7L, OPRD1, MRGBP, CETN2, C5orf22, RAB11FIP3, TMEM40, FZD2, DUSP22, RHBDD3, CCDC33, MCM2, QRICH2, FGF18, MUCL1, ROCK2, SDSL, SFTA2, IFNL1, DPYSL5, FCAR, RBM15, PLEKHO1, ZNF709, ZNF536, PROKR1, ODAD4, YIPF2, TMEM74B, H2BC17, BTNL2, ZNF219, EEF1AKMT3, APCS, KMT2C, CDH17, NOTCH1, TRIM50, FEM1C, ZNF491, OPRL1, SPP1, IRX4, FBXO8, GJD2, TAAR5, GABRR2, SEPSECS, ILKAP, CMBL, HOXB8, POT1, CXCL14, PDX1, ROGDI, ANO4, RTN4RL1, PROZ
Column: 41388_2018_326_MOESM2_ESM.xlsx-P_0_01_in_both_increased-geneSymbol
Caption: SHEP-2**1**  Supplementary table S1

Paper: PMC6172192
